Paper: PMC11283411
Source: Rummagene, which extracts columns of genes from supplementary tables. Genes are given as human symbols even where the study used another organism, and not in the table's order.

Column: 277_2024_5785_MOESM1_ESM.docx-1-Gene
Genes (5): GADD45G, GAPDH, CDKN1A, EXO1, PPP1R15A
